Source: Rummagene, which extracts columns of genes from supplementary tables. Genes are given as human symbols even where the study used another organism, and not in the table's order.

Genes (6): ACAD9, CRYL1, DNAH10, PAXBP1, PLIN5, TNXB
Column: 13148_2022_1274_MOESM11_ESM.xlsx-Table_S1-Unnamed_3
Caption: wposLE, 8 CpGs in the meta-analysis of wnegLE, no CpGs overlapped (see Additional file **11**)  Additional file 11: Table S1. CpGs associated with weighted positive life-events in the meta-analysis of PD discovery and replication cases at p < 1.0x10−05. Table S2. CpGs associated with weighted negative life-events in the meta-analysis of PD discovery and replication cases at p < 1.0x10−05. Table S3. Enrichment analysis of top-hits in the meta-analysis of weighted life events of PD discovery and replication cases with regards to tissue specificity in GTEx. Table S4. Enrichment analysis of hypermethylated top-hits in the meta-analysis of weighted life events of PD discovery and replication cases with regards to tissue specificity in GTEx. Table S5. Enrichment analysis of hypomethylated top-hits in the meta-analysis of weighted life events of PD discovery and replication cases with regards to tissue specificity in GTEx. Table S6. Enrichment analysis of top-hits in the meta-analysis of weighted life events in PD discovery and replication caess with regards to GO biological processes. Table S7. Enrichment analysis of hypermethylated top-hits in the meta-analysis of weighted life events in PD discovery and replication caess with regards to GO biological processes. Table S8. Enrichment analysis of hypomethylated top-hits in the meta-analysis of weighted life events of PD discovery and replication cases with regards to tissue specificity. Table S9. CpGs associated with weighted life-events x case-control status in the meta-analysis of PD discovery and replication sample at p < 1.0 x10−05

Genes (6): CLCN7, GFOD2, MYLK, NUCB1, RAPH1, WDCP
Column: 13148_2022_1274_MOESM11_ESM.xlsx-Table_S2-Unnamed_3

Genes (6): KCTD2, KIRREL3, NFATC3, NKAIN2, ZNF24, ZNF566
Column: 13148_2022_1274_MOESM11_ESM.xlsx-Table_S9-Unnamed_3

Paper: PMC9047302
